Gene lists read by software from the paper's tables and supplementary files (Rummagene). Names were converted to human gene symbols, whatever the organism studied; row order is not kept.

Genes (5): LEPR POMC CNR1 RPL19 GHRL
Column: Table_1.docx-0-Transcript
Caption: free fatty acid receptor 4 (FFAR4). The sequences of custom-designed primers are in the **Supplementary Table**  Click here for additional data file

Paper: PMC8076851
